Source: Rummagene, which extracts columns of genes from supplementary tables. Genes are given as human symbols even where the study used another organism, and not in the table's order.

Genes (5): CLN3, HCCS, NDUFB7, NOL3, PLGRKT
Column: 41598_2023_Article_50390.nxml--Gene_name
Caption: In the left panel, all proteins, including three control proteins (tGelsolin-FLAG, tGelsolin-G2A-FLAG, and MIC**1**)  Proteins found to be N-myristoylated in the present studyCLN3DMAC1/TMEM261HCCSMARC1/MTARC1NDUFB7NOL3PLGRKT

Paper: PMC10752898
